Paper: PMC12616020
Gene lists read by software from the paper's tables and supplementary files (Rummagene). Names were converted to human gene symbols, whatever the organism studied; row order is not kept.

Column: mmc2.xlsx-Supplementary_S2-proteins
Genes (357): LIMD2 NCCRP1 PHPT1 MYL4 CORO6 ARB2A GPR108 BANF1 MORF4L1 POLDIP2 CANX LAMTOR1 CD151 TMED2 RER1 ITPKA PMF1 SMAD5 UTP3 HMGN1 CDK12 PDSS2 PEX11B B3GNT8 UBE2G1 CD63 MTCL3 ERP29 NIBAN1 IQGAP3 ARPC3 KLF5 GALNT2 CD99 CASP14 FOCAD NME2 MBD1 IPO7 CDC50A SEC61B TSPO NAA30 PSMB4 KRT14 GOLGA7 POTEE POLR2L GOLT1B KRT3 MAST2 PLXNB1 KAT8 DENR TSC22D1 CYRIA PRDM9 C12orf57 HDAC1 TMSB4Y CD3G ACTR5 WAC TMBIM6 EIF3K ATP5MK AHR NUCB2 HDAC7 UBE2L3 APOO CISD2 CAMLG DBNL MGAT4B CRLF3 PITPNB TRIAP1 RP9 KRT80 SRSF4 METTL15 ANTXR2 PPIC MED12 CYTH1 ORC4 DPM3 LUC7L3 KRT4 PGK2 SPCS1 CD3D TYROBP SNX14 DGKD TLK2 FCGRT ETV3 DEK HRNR MAP4K4 SLC9A1 SPIN1 PHRF1 CALR KRT73 SCAMP4 SERPINB12 KRT75 RAD1 DDX10 PTGES3 SLC39A7 PREB SNX32 NPTN RASA2 KRT74 SERBP1 RUNDC1 TGM3 ALB CCDC50 DDX47 IL6ST FAU CAB39L ALG2 SRPRB TAF4 TAGLN3 LRRC59 HNF4A TPM1 MAPRE1 TPD52 SEPTIN6 PTDSS2 MESD MMP24OS ZNF799 P2RY8 RNF126 DCD IGLL5 HABP2 CSRP2 GIMAP7 APOH UMAD1 AIMP2 PRKACA CDC23 FTH1 TECR GABARAP RXRA BCAP31 NUP58 RGS3 DCUN1D1 UBE3B U2AF1 HMGB1 LDHB TMED5 ACTR10 ERGIC3 DERL1 HERC4 DAZAP1 NAAA TWF2 PPHLN1 ZNHIT6 KRT10 EIF4E2 POLR1C OR1M1 THAP12 MIS12 FAM135A ARG1 SMYD3 CD47 GSTO1 VRK1 KRT1 SET PPP1CC MFF GPALPP1 RAB26 MAGI3 SF1 PABPC5 UCHL3 KRT9 C11orf96 SLC12A4 NCOA3 HDDC2 EIF3J S100A11 FLG2 RECK FKBP8 MSRB2 FIS1 RNF114 COX7A1 TMED7 RWDD1 NEK3 RAB6A PRNP FLG MBNL1 GNB1 SLC1A5 NGF SAR1A ATP5MC2 ARIH1 EIF2B2 SPAG7 SBSN ANTXR1 FKBP5 SPCS3 RBM47 ADRM1 YWHAB DYNLL2 C11orf98 WDR11 TRAF3IP3 CSTA CD59 CYSTM1 DSG1 SACK1F CD46 PTMA TMCC2 YWHAQ NECAP1 MCFD2 MGST2 CALML5 PWP1 COXFA4 RPS29 DAD1 CD81 SRP72 CAPRIN1 THOP1 UBL5 NRIP2 NTPCR YIPF5 FHIP1B GNB2 CD53 PTEN INTS2 NOL10 PEX16 EXOG APOA2 TLE5 CACNA2D1 GFM2 YTHDF1 SEC61A1 LMBRD2 CRELD2 USP16 POLR1E MAP3K7 DDRGK1 RPN2 SEH1L GNAI2 SPCS2 PLSCR1 ATRIP KRT27 LRCH4 DDHD1 CD300A MRPL32 GABPB1 PDZD11 TMED9 COA1 M6PR EFNB1 HEATR6 TAF5L RAP1GDS1 CAPZA2 PRPS1 FGF8 SLC25A19 CYBC1 ATG3 EIF1AD REV3L XPNPEP3 COPZ1 UPP1 LAGE3 STEAP3 ZNFX1 NUCKS1 CHTOP ACTC1 MTIF3 RBSN IMMP2L ZHX3 KRT5 KRT33B SNUPN CPEB3 ENTPD8 TUBB8 MIF LACTB RPL3L SMG9 AGPAT1 LATS1 RAB1A YIPF6 KRT7 TOR1AIP1 ZC3H15 RCN2 ZNF148 SCAMP2 CPQ TIMP2 PARG PEX3 FTL PSMD9 THBD SLC25A4 AK6 SZRD1 KRT2 DVL3 ATP5F1D

Column: mmc2.xlsx-Supplementary_S2-proteins_1
Genes (97): DEF6 RIPOR2 CORO1A PLA2G7 APOL2 SPATA13 PTPN18 HCLS1 ICAM3 SERPINB9 TOMM6 FYB1 LSP1 DOCK4 RHOG SPARC MAP7D1 STAT1 FGR FNBP1 CARD9 HM13 GPSM3 AMPD3 CYFIP2 GBP1 GMFG ITGAL PTPRC SAMD9L KCNAB2 PLEK BST2 APOBEC3G CNN2 CD84 SWAP70 IRAG2 APBB1IP SRGAP2 TRAF1 CST4 CARD16 ARHGAP25 MZB1 FCER1G PECAM1 LILRB1 TBCEL MYO1F MNDA ARHGDIB IFI30 SLFN11 PRF1 PIM2 SIGLEC9 PLCG2 TUBB1 CYBB PTPN6 BASP1 PREX1 S100A12 IFIT3 ANP32E ARHGAP30 VAMP7 TACC3 IKZF1 INPP5D VAMP5 TUFT1 ACSL4 RUNX1 CEBPB FCGR2C BLVRA LCN1 SAMSN1 CYTH4 FMNL1 BTK TNFAIP8 PIP4K2A PTPN7 NAMPT PRKCB EHD3 DOK3 CYBA TSLIG3C CYB5R4 ALOX5AP CTBS NCF2 RAB30

Column: mmc2.xlsx-Supplementary_S2-proteins_2
Genes (97): PRADC1 LRATD1 OAF NUBPL MRPL54 C8orf82 ETFB RSBN1 D2HGDH PTCD1 ARFGEF3 SPATA2 AK4 GLRX C2orf72 SPATA20 CDC42BPG PTGR3 IFRD1 PSAT1 PTPRM TIMM8A DNAAF10 RHOT2 SYTL4 ARSD GAL3ST4 RFLNA MRPL28 MRPS28 FAM107B EXPH5 HDHD3 NDUFA6 PLAC9 SRGAP1 IGF2BP2 MRPL55 COL21A1 UNC13B CHDH ST6GALNAC6 COL4A6 ALDH6A1 DUT XYLB NDUFV1 GPX2 WWP2 CHST5 SNX13 B3GALT5 CMAS NR2C2AP DPT CAPN13 AMT PUSL1 GUF1 PTPRG SCARA5 OGN WNK4 NEGR1 ICOSLG OGDHL INSR EPN2 NDUFB6 TNFRSF11A UBE2F MRPL3 ABCA8 VSIG2 GGT6 ENTPD5 CSNK1D NAIP MCRS1 HSPA2 GNE QTRT2 SYNJ2 CARS2 CDX1 STAP2 CNTN1 SHROOM1 LYRM7 NCKIPSD MTM1 SEMA4G HINT1 ATP5ME CDC42EP5 ISCA2 OPLAH

Column: mmc2.xlsx-Supplementary_S3-Psoriasis_Gene
Genes (781): DDX39A ERAP2 CD24 BIRC2 HIF1A CXCL2 MYDGF POLI IGF1 GSTK1 RIPK1 CX3CL1 CMC1 REG3A PLAAT4 FCGR2A DPP4 SOCS3 AIM2 TRPC6 GSTP1 KSR1 SPP1 TLR2 SLC25A20 BMS1 UBAC2 IL15RA F13A1 IRF5 MMP19 CD34 SON RARRES2 ADA IL7 CYP3A4 YDJC RPS26 OSMR NCAM1 OSM CYP27B1 SUB1 UBE2L3 HLA-DQA1 CREM IL36RN RPTOR MBTPS1 C1orf141 CXCL9 VIP STX1B NLRP1 CAMP ANKRD55 CCL17 NDFIP1 IL4R PLCL2 IL3 KRT17 HBEGF IL17RA FCGR3A TNFRSF8 GZMB RETN TNFRSF1A PTPN11 MUL1 GJA1 EXOC2 ITLN1 NAT9 SBNO2 NHERF1 SETMAR CYP2B6 ENG FGF23 PDCD1 SPHK1 CASR APLN CCK STAT1 DEFB104B LGALS1 AKR1B10 NLRP3 PDE4A ISYNA1 MICA TSPAN14 IL12RB1 SP140 RMI2 AOC1 SOCS1 DEFB4A PRKN CTLA4 C4B WDHD1 ANXA2 ABCG2 MALT1 RAVER1 SLC22A1 CCL4L2 TGM2 TAL1 CXCR2 FAM177A1 GLYAT CCL4L1 NAT2 IL4 IL16 PIK3CD TNFRSF17 CXCL17 KPRP RPS6KB1 GATA3 IL20RA RUNX3 ZMIZ1 NXF1 CD68 AGER S1PR1 UBASH3A SOST JUNB VDR CDKN2A POMC CCR1 CCL22 JUND IL6 RIC8B RAD50 FCN2 IFNAR1 GPX1 IL1A ISG20 CD69 POLDIP2 LINC02210-CRHR1 HLA-DPB1 MST1 MAPK1 LORICRIN CXCL12 TMEM258 SLIT3 ASAP2 CD38 ATXN2 IFNLR1 MCAM BDNF TNFRSF4 CX3CR1 GPR15 VNN1 CXCL10 FOXO1 ANGPT2 GNA12 SERPINE1 EPAS1 ZNF816-ZNF321P GSTM1 TAP1 HSPB1 HLA-A TRIM65 VPS51 EGR1 IL13 TSC22D3 NGF ITGB2 SELPLG JAK1 ANXA1 ITGAM SEC14L2 CARD14 AGT PPP2R3C PGLYRP3 CD274 INAVA NR1I2 NOTCH1 ALB PLA2G7 MMP10 TGFA KCNH7 ARG1 PLAU ACACA FOSB FOS F9 KLF13 NAT1 HSPD1 NFE2L2 TNFRSF11A CPEB4 HSPA14 PON1 IFIH1 EGF EIF2AK1 TNXB MBL2 KRT7 USO1 HMGB1 PSORS1C1 S100A9 ITGAL ZGLP1 PLAT CEP43 GPR183 MYRF CCR5 NFATC2 AKT1 ARHGEF2 KIR2DS1 ACAD8 SELP FIBP IL37 PSAP HSPA1A S100A4 EZH2 CRP NXPE1 TXK PTPRC AURKA OPRM1 DUOX1 CD200 GRAP2 PLA2G2A CCL5 SELE CDCA5 JUN HLA-B VCAM1 NFKBIZ KLRC1 DNASE1 SAA1 FNDC3A TLR4 CFB MIF TNFRSF11B MTHFR BPTF TNF XBP1 HES1 FASLG FGF7 LCN2 CS ICAM1 ACTA2 EIF4E ESR1 IL20 GCG GPR35 CCND1 CNR1 HDAC7 ADCY7 TRPV1 LRP6 SMUG1 TLR8 BTRC ELOA PLA2G1B GEM IL18R1 NFKBIL1 CAT IL15 FOXA1 PPARG RNF19A GORASP1 AHSA1 HSP90AA1 CXCL11 REV3L HLA-C SLPI IGF2 ENTPD1 ACKR2 LANCL1 LAMP1 CD86 QTRT1 TRIM21 MOK ZFP36 BCL2 MUC1 CDKN2D SIRAL2 SLC39A11 REL PSMB9 C17orf67 STAT6 ATXN2L EGFR CD1D VEGFA KEAP1 CCL19 GSTM2 TNFAIP3 INS-IGF2 CD1C ALOX15 SHBG DAP IL31 NTSR1 AP5B1 TNFRSF12A MNAT1 P2RX7 S100A12 F2RL1 IL17RD HLA-DOA CAST RTL1 RUNX1 IL18 LRP5 ANKRD30A ISG15 CD40 SH2B3 IFNGR2 POU5F1B NFKBIA PRKCQ IL27 RBM45 C3 FLG CXCL16 ERN1 FNBP1 PRKCB IRGM TTC7A IKBKE CYLD FOSL1 AHR TFIP11 BSN MAPK3 IL2 F3 IL1B BANK1 GOT2 CDKAL1 COX8A TCF7L2 GNE NTS TP63 ATN1 GABPA SPMIP7 NOS3 SERPINA1 CYP2C19 GATD3 PUS10 NHS ARMH1 STK11 IFNB1 KIR3DS1 IL23R PTPN2 MAPK14 ANTXR2 CLU CXCL1 FFAR2 GCKR IFNA13 SAA2 DUSP1 IL12A SLC22A5 ITGAX IFNG CRH POU5F1 TNFRSF9 GIPC2 IL1RN TLR7 IL17D IL19 MGAT5 CXCR4 GRN HP FUT2 HIPK1 IPMK IL22 S100B SLURP1 BCL3 CCL7 PIK3CA HSPA1B CA2 IL12B HSPB2 NTRK1 RNF145 ZNF148 IL21R LEP PGLYRP4 ADCY3 MGMT NR5A2 IL17C PROK2 TRAF6 TSLP POSTN CCL4 ZPBP2 CD14 CSF2 REG1A PARK7 IL2RA MTX1 RGS6 PARP1 PGLYRP1 TEK CRHR2 ACKR1 LRRC43 TNFRSF1B RPSA BLTP1 MAPK8 IL12RB2 HMOX1 LOC102724971 CAVIN1 NEDD8 PF4 PLG INSRR SMAD7 SOD2 SYT1 IL24 SLC52A1 SUOX CXCR1 TIMP3 IL33 CBLIF DNMT3A FAS IL32 TNFRSF6B FLT1 SLC60A2 PPIG CLEC7A SLCO6A1 LOC102723407 IRAK1 LGALS3 PRL TNFSF13B EDN1 HCAR2 MME KIR2DL5A SMAD3 TREM1 MIB1 STAT2 KDR WNK1 TP53 NR0B2 HPSE IL25 DEFB103A ABCB1 FOSL2 STAT3 C4A CTSG RDX MAPK9 MMP9 DBH PKIG SOAT1 NOD2 PDC IL38 TIMP1 S100A1 RELA CDK5R1 IL13RA2 ECM1 CD163 FLNB CASP1 SETD1A STS KLK1 DEFB4B DEFB103B HLA-DQB1 CYP2D6 CRB1 SMAD2 CCL2 HLA-DRB5 ELANE CD1A ACE2 PTPN22 LYZ CTNNB1 PTX3 CCHCR1 IL23A SLC12A9 SFTPD SDC1 THADA CCR7 PLB1 IFI16 IL36R HLA-DRB1 ESR2 EHMT1 UQCR10 CHI3L1 CDKN1A CYP1A1 PECAM1 HTR3A CD40LG IL22RA2 FZD5 CDH13 PPARA CSF3 CRK CCR2 ADAM17 RABEPK PRKRA BTNL2 MMP12 LYN TAP2 ADGRL2 TNFSF10 FPR2 PIK3CB ACE TRAF3IP2 CD47 FGF2 SERPINF1 NPSR1 MRC1 EBNA1BP2 IL26 DENND1B DEFB104A CCRL2 TGFB1 KIR3DL1 TET2 ACTB MUC16 BACH2 CXCR3 CYBB TLR6 AIMP2 NFATC1 SCLY ETS1 TNFSF15 OR2AG1 CD6 CCL3 ATG5 PSMD7 IGF1R ZNF365 CDKN2B ALDH2 IL6R EPHB2 PRDM1 IL10 IL17F CCL21 CDSN ADIPOQ CD59 FOXP3 DEFB1 COG6 CCR6 ELOVL6 YWHAZ ADCYAP1 MTOR TYK2 APOA1 IFNA1 APOE MT-CO2 CCL20 NRIP1 ERAP1 ATG16L1 CALCA BMI1 MMP2 PTEN CCN2 S100A8 HLA-G CBLL2 PKD1 LOXL2 HSPB3 SKAP2 HPGDS ELMO1 TNFSF8 IL9 PI3 GSTT1 CYP2E1 TNFRSF14 IL17A TANK GAPDH GH1 UPK3B NPEPPS SEMA6A LTA TRAIP CLEC16A PCNA ADAM33 EBI3 SOD3 TAC1 CTSS GART IRF1 PDZK1IP1 DAG1 GLP1R AQP3 DKK1 ACO1 LURAP1L IL1R1 CD226 BTD GAL3ST2 HLA-DQA2 IL17B IL21 CRHR1 CXCL5 HAT1 RARA JAK2 TLR1 NF1 STAT4 TNFSF11 ITGAE REN FN1 NKD1 MMP8 SLC9A8 PTGS1 SATB2 PHB1 FCGR3B SLC6A4 CD19 ZNF831 PIK3CG CXCL8 IL17RC GCHFR HNRNPA1 FOXO3 LRRK2 GZMA SIRT1 SLC22A4 KIR3DL2 NOS2 MYD88 MDM2 NT5E CD28 SYNE2 PAK5 CASP3 CCL27 TNIP1 PTPN6 PDPN CD244 NFKB1 TLR9 MASP2 TAGAP AREG CARD9 TLE1 JAZF1 GJB2 PLA2G10

Column: mmc2.xlsx-Supplementary_S4-shared_proteins_with_IBD_and_psoriasis-related_GWAS_data
Genes (12): STAT1 PTPRC S100A12 CYBB PECAM1 PLA2G7 FNBP1 PTPN6 CARD9 RUNX1 PRKCB ITGAL

Column: mmc2.xlsx-Supplementary_S4-Unnamed_1
Genes (18): KRT7 AIMP2 REV3L HDAC7 ANTXR2 CD47 ZNF148 HMGB1 CD59 PTEN POLDIP2 UBE2L3 ALB FLG NGF ARG1 MIF AHR

Column: mmc2.xlsx-Supplementary_S9-Unnamed_0; mmc2.xlsx-Supplementary_S9-symbol; mmc2.xlsx-Supplementary_S10-Unnamed_0; mmc2.xlsx-Supplementary_S10-symbol
Genes (760): MYH9 TGFB1 SERPINA6 CRP CRTAC1 PTPRM ACTB RAB10 CPN2 BCAM C5 NOTCH1 PLTP B2M FLT4 P4HB GZMM COL6A2 LUM DPEP2 C8G SEMA3F MSN COL3A1 PA2G4 FBP1 PTPRG TMSB4X HSP90AA1 C6 INHBC EPHA1 MGAT1 PTGDS LMAN2 FCRL5 DPM3 TUBB1 HPX MASP2 EFEMP1 HBD CGB1 PSMD9 PRG4 NSFL1C PLXDC1 GP1BB LAMP1 KRT4 KRT14 APOC3 PVR PSMB4 F7 VCAN NAPRT RECK A1BG IL1RAP ADGRL4 ITGA2B SPARCL1 NME3 GGH TXN MMP2 PSMB3 NPC2 FLNA IGFBP1 GPI CTSB HTRA1 F9 CASP14 APP FAH NEXN CNTFR BHMT F5 CALML5 CILP2 LOC102723407 C1QA TNXB PITHD1 LCAT HYAL1 FBLN1 GP6 CTSZ RARRES2 GSTO1 GP5 CHIT1 REG1A MFAP5 OIT3 NCAM1 COTL1 YWHAZ PON3 KRT80 ITGB3 CDH13 CETP EXTL2 PPIB GP1BA PEPD ORM2 PKHD1L1 PZP PPIA LGALSL PLXNB1 PGK1 COLEC10 SERPINA1 ASGR2 NRP2 MET FCN2 DEFA1 ASS1 SPON1 ACY1 IGFBP3 LRG1 TNC VCP PHPT1 CNDP1 LAMP2 IGF1 H6PD ECI1 ORM1 CD44 PEAR1 BPGM SERPING1 ITGA2 APOA1 VCAM1 APOC1 IGFBP6 PTPRS SORD B3GNT2 MDH1 JCHAIN KRT5 CALR S100A6 ERP44 MGAT5 IGFALS APMAP ITGA1 KRT77 NEGR1 COL6A1 ALDOC LILRB5 DAG1 LDHB NME1 KRT6A CFB FGL2 CHL1 LPA EZR KRT3 PRG2 VASP PTPRD FCGBP C1QC ADA2 PODXL C9 PSG1 PRSS2 MEGF10 PDGFRB UGP2 CACNA2D1 NRP1 ARF3 HLA-B VIM CP PLA2G7 APOC4 CD248 PSMB6 PSMB1 SERPINA4 ACE HEG1 LAMC1 KRT2 NUCB1 XPNPEP2 ERAP2 HSPG2 S100A7 F2 TFRC PPBP KRT10 PLG PROCR ANPEP SLC38A10 SERPINA3 PAPPA LILRA2 NOTCH3 ICAM3 RNASE4 SERPINE1 CLU LCN1 FLG2 HLA-A ASL CTSA MYOC LSAMP DDT APOE DBH OGN CD58 MMRN1 PSME2 ECM2 NID1 SPARC LAMB2 GGCT GSS BASP1 OMD IGFBP2 ITGB2 MMRN2 ANK1 CD163 SPP2 CNTN3 ANGPTL3 CAST F11 FGG AMY2A C8A SELENOP GDI2 CST4 GNPTG KNG1 APOM CA1 F12 F10 PCOLCE NAGLU GRN SELENBP1 CFL1 EXT1 PSMA3 A2M CFHR1 DSC2 FAM20C VCL CALU ESAM SEMA7A SLC4A1 BLVRB ADGRF5 KRT1 HSPA1B SFN HPRT1 PSAP PSG9 NRCAM GALNT2 CA2 GC APOB KRT73 CD177 NCAM2 TNN PTX3 HPR RTN4RL2 KIT MPO ENPEP NECTIN1 SAA2 AOC3 CDHR2 PLXDC2 AMBP CD5L RELN FCGR3B ANXA1 ENG VTN FGA CD9 IGFBP7 SEMA4B H4C1 PEBP4 CDH2 SPINK5 ADH1A RBP4 ITIH3 TPM1 PCYOX1 CLEC3B GLIPR2 ADAM12 ATF6 MAN2A2 SLPI GFRA2 HSP90B1 LAMA2 MMP8 DMKN AZGP1 PRDX1 MB FCN1 AHSG HSP90AB1 TCN2 MEGF8 LTA4H FGFBP2 ELANE FGFR4 SLC3A2 CAP1 PROC KCTD12 TALDO1 OAF ANXA3 LYZ MADCAM1 LRP1 MARCO DSC1 FLNC ICAM1 PRKCSH SELL RANBP1 CTSS ANTXR2 ANTXR1 SELP QSOX1 PDLIM7 PNP HSPB1 OSMR UMOD SERPINA10 CSH1 DSC3 MRC2 PTPRJ PCSK9 CNTN1 TUBA4A SERPINB1 FCGR3A BLMH SPTA1 TUBA1B ANGPTL6 CFHR2 COL6A3 COL12A1 DEFA3 CDH1 FCGR2C CR2 DCD KRT13 HSPA5 ATF6B GUSB CKM ADAMTSL2 ALPL ERAP1 YWHAB CLSTN1 PTPA CDH5 NID2 PLXND1 SIRPB1 HBA1 ASAH1 ATRN PAM PARK7 ITIH2 APOF CAVIN2 SSC5D SRGN NCCRP1 MEGF9 PRDX2 TGFBI CDH6 C1R PFN1 ACTR3 LMNA PYGL ICOSLG CAT C7 RAB1A C3 SERPINC1 KRT9 ACAN TTR SNED1 YWHAE PKM CST6 WARS1 FCN3 B3GNT8 PEBP1 PSMA7 SVEP1 ALAD DKK3 HGFAC LALBA SPTB CPQ ARHGDIB DPP4 NTRK3 CRHBP MASP1 CFHR5 GAPDH SPP1 APOA4 GPLD1 CD99 PDIA4 CAMP COL1A1 ACTC1 RNASE2 CFI MANBA FN1 LGALS7 PRCP IL1R2 HYOU1 MBL2 SOD3 PLEK C2 CST3 HSPA4 ICAM2 CTSD CSF1R PSMA1 CSTA S100A4 RAB3D B4GAT1 DLD CPB2 LYVE1 TIE1 PTPRB PF4V1 FUCA2 C4A DDI2 RNH1 FGL1 BCHE CALM3 LCP1 TIMP1 OLFM1 TREML1 NEO1 ST3GAL6 C4B GOLIM4 CD84 SH3BGRL3 KRT78 KRT16 TKT PIP COL18A1 STOM MRC1 CCL14 CORO1C KRT17 SERPINB12 BST1 PLS3 LMAN1 APOD BTD PCK2 FHL1 FBLN5 MAN1A1 ALDOA LECT2 LGALS3BP VWF SHBG TIMP2 LDHA ADAMDEC1 SAA4 SERPINE2 SERPIND1 ABI3BP NELL2 PIGR CLIC1 FSTL1 MAN2A1 IGLL5 ADAMTSL4 LTF FBN1 PSMA6 CD93 TRHDE TGM3 HABP2 COMP GPX3 LTBP1 ALDH1A1 CPN1 FGB KRT20 DSG1 ENO1 ITIH1 SERPINA11 CES1 APOL1 AK1 CFD C4BPB ISLR AGA HRNR LIMS1 CTSG CYCS CD59 PTPRZ1 PGD C4BPA VNN1 GSR WDR1 TGOLN2 ITGB1 APCS THBS4 JUP APOA2 KPRP SH3BGRL PON1 MCAM PSMA4 FERMT3 PI16 SERPINA7 LGALS3 SIRPA F8 CFP APOC2 HSPA8 FUCA1 IGF2R TLN1 HPD PECAM1 ITLN1 ANG GPNMB CRISP3 LY6G6F FAP CD55 PROS1 PRDX6 GPT C8B FABP5 GANAB PF4 DSG2 ADGRG6 DSP SERPINB3 LAMB1 UBA1 FGFR1 SERPINA5 ANXA2 HP OSCAR SOD2 C1orf56 ITIH4 ADIPOQ ALCAM PARVB APOH TPM3 L1CAM APLP2 IDH1 KRT85 LCN2 CAPN1 FTL COLEC11 ALDOB ENPP2 TAGLN2 PDLIM1 CORO1A GOLM1 RAN PM20D1 ALB TPI1 PKP1 COL1A2 PGAM1 YWHAH MINPP1 RPS27A C1S CNTN4 ZYX LILRA3 PLXNB2 MMP9 SERPINB4 GOT1 NOTCH2 S100A8 TPM4 SERPINF2 FLG CFH STIP1 ACTN1 CFHR3 PGLYRP2 KRT6B HRG GLUD1 CD14 SOD1 PNLIP C1QB SAA1 CHGA VASN SPINK1 IGFBP5 GSN CTBS PDIA3 PGM1 FETUB CCL5 EGFR POSTN APEH KLKB1 SPINT1 DPT CDHR5 PTPRF SBSN THBS1 ARG1 ROBO4 PSG4 LBP IGFBP4 SERPINF1 IGF2 AFM CSPG4 S100A9 HBB MST1 AHSP PROZ F13B IL13RA1 HEXB CFHR4 STC2 C1RL CD109 IGDCC4 PSG3 NTM ILK AGT F13A1 ADAMTS13 ECM1 IL6ST
